Gene lists read by software from the paper's tables and supplementary files (Rummagene). Names were converted to human gene symbols, whatever the organism studied; row order is not kept.

Genes (6): RIC8A ARID1B MUC2 SEMA4D NF2 MN1
Column: fonc-10-01491.nxml--Tested_genes_techniques
Caption: contribution to the criteria for diagnosis, staging, risk stratification, and response assessment of meningiomas (**Table 1**)  Genomics research associated with meningiomas10p12.31, MLLT10RIC8ANF2MN1ARID1BSEMA4DMUC2

Paper: PMC7484374
